Gene lists read by software from the paper's tables and supplementary files (Rummagene). Names were converted to human gene symbols, whatever the organism studied; row order is not kept.

Genes (5): PDX1, ATRX, DAXX, ARX, ARID1A
Column: 12022_2020_Article_9611.nxml--Antibody_target
Caption: °C and deparaffinized in xylene. Endogenous peroxidase was blocked by immersion in 0.6% H2O2 (72**1**)  Antibodies and protocol variationsDAXXATRXARXPDX1Ki67GlucagonInsulinH3K36me3ARID1A

Paper: PMC7250793
